Paper: PMC7316086
Source: Rummagene, which extracts columns of genes from supplementary tables. Genes are given as human symbols even where the study used another organism, and not in the table's order.

Column: v1.xml-Table_1-Nearest_Gene
Genes (18): CELF1, SORL1, FERMT2, PTK2B, CASS4, ZCWPW1, INPP5D, CD2AP, SLC24A4, CLU, MS4A6A, CR1, BIN1, ABCA7, MEF2C, PICALM, CD33, EPHA1
